Gene lists read by software from the paper's tables and supplementary files (Rummagene). Names were converted to human gene symbols, whatever the organism studied; row order is not kept.

Genes (132): A2M ACACA ACLY ACTB AHSG ALB ALDOA ANXA1 ANXA2 APOA1 APOB APOBEC3C APOE AZGP1 BPIFA1 C3 CALML5 CASP14 CAT CDSN CIRBP CST1 CST2 CST4 CSTA DCD DDX17 DDX3X DMBT1 DNA2 DSC1 DSC3 DSG1 DSP EEF1A1 EEF2 ENO1 ENO3 F13A1 F2 FABP5 FLG FLG2 GAPDH GSDMA GSN GSTP1 H1-3 H2AC20 H2BC21 HBA1 HBE1 HELB HNRNPA0 HNRNPA1 HNRNPA2B1 HNRNPA3 HNRNPAB HNRNPC HNRNPD HNRNPDL HNRNPK HNRNPM HNRNPU HRNR HSP90AA1 HSPA8 HSPD1 HSPE1 JCHAIN JUP KPRP LDHA LTF LYZ MCCC1 MCCC2 MDH2 MGME1 MIB2 MYL6 NAA16 NUCLEOLIN PC PFN1 PIGR PIP PKM PPIA PRDX2 PRH1 PURA PURB RAN RBM3 RBMS2 RNASEH1 RPA1 RPA2 RPA3 RPL12 RPL8 RPS14 RPS7 S100A11 S100A7 S100A8 S100A9 SBSN SERPINB3 SERPINC1 SF3B2 SF3B4 SLC25A6 SMARCAL1 SMR3B SSBP1 STATH SUB1 TGM1 TGM3 TIA1 TIAL1 TUBA1B TUBA1C TUBB TXN UBA52 VTN XRCC5 XRCC6 YBX1
Column: 41467_2024_52981_MOESM6_ESM.xlsx-Sheet1-Supplementary_Data_3_Mass_spectrometry_identification_of_proteins_pulled_down_by_biontin_labeled_circE7_probe

Paper: PMC11452643
